Paper: PMC6391824
Source: Rummagene, which extracts columns of genes from supplementary tables. Genes are given as human symbols even where the study used another organism, and not in the table's order.

Column: 12984_2019_Article_490.nxml--Unnamed_2
Caption: tests. The selected features in terms of contribution for correlation is given in Table **10**  Features combination priority based on analysisC1C2C3C4C5C6C7C8
Genes (6): C2, C3, C7, C5, C4A, C6
